Source: Rummagene, which extracts columns of genes from supplementary tables. Genes are given as human symbols even where the study used another organism, and not in the table's order.

Genes (8): CD151, CD2, CD53, CD63, CD81, CD82, CD9, ICAM1
Column: fimmu-06-00653.nxml--Tetraspanin
Caption: Ag presentation, whereas CD151 in DCs regulates T cell costimulation (56) (Figures 1C and **2**)  Tetraspanin associations in T cells and their role at the immunological synapseCD81CD3δ, CD4, CD8VLA-4ICAM-1CD9LFA-1CD151CD82CD53CD2CD63

Paper: PMC4707441
